Source: Rummagene, which extracts columns of genes from supplementary tables. Genes are given as human symbols even where the study used another organism, and not in the table's order.

Genes (6): PTPRC PMEL CDH5 COL1A1 CHRNA3 PRNP
Column: nihpp-2023.05.30.542876v1.pdf-1-MARKER

Genes (11): CD3D GAL LUM CD74 HBA1 TXNDC5 PECAM1 RGS4 CDH19 MARCO MLANA
Column: nihpp-2023.05.30.542876v1.pdf-1-MARKER_1

Genes (9): NRN1 TYR VWF SEC61B CD3E RGS5 CD83 LY86 SCN9A
Column: nihpp-2023.05.30.542876v1.pdf-1-MARKER_2

Genes (8): PRDX4 CHGA CD34 TYRP1 IL1B HBE1 SOX10 DES
Column: nihpp-2023.05.30.542876v1.pdf-1-MARKER_3

Paper: PMC10312561
